Paper: PMC11766428
Gene lists read by software from the paper's tables and supplementary files (Rummagene). Names were converted to human gene symbols, whatever the organism studied; row order is not kept.

Column: jcm-14-00367.nxml-Table_1-PV
Genes (6): APC, ATM, CDKN2A, PALB2, STK11, TP53
